Gene lists read by software from the paper's tables and supplementary files (Rummagene). Names were converted to human gene symbols, whatever the organism studied; row order is not kept.

Genes (182): ABCB1 ACLY ACTB ACTN1 AGTRAP AK2 AKAP11 ANKRD13A APPL1 ARL6IP1 ATG101 ATG13 ATG3 ATG9A ATL3 ATP2A2 AZI2 BABAM1 BCAP31 BECN1 BET1 BNIP1 C6orf47 CALCOCO1 CALCOCO2 CALR CBX3 CCPG1 CDC20 CENPB CEP131 CEP20 CHM CHML CHMP7 CLINT1 CLPB COLGALT1 COMT CPOX CRABP2 CSNK2B CYLD DDHD2 DDRGK1 DESI1 DESI2 DHRS7 DIABLO DNM1L DYNLL1 EEF1B2 EPS15 ERP29 ESYT1 FABP5 FAF2 FAM91A1 FTH1 FTL FUNDC2 GABARAP GABARAPL2 GGA3 GOLPH3 HAUS8 HK1 HNRNPAB HSP90AB1 HSP90B1 HSPA5 HSPB1 IGBP1 IRGQ KEAP1 KPNA2 KPNA3 KPNB1 LRRC59 LTBR M6PR MAP1LC3B MED4 MIEF1 MTCH2 MTMR4 MTX1 MYDGF NAF1 NBR1 NCEH1 NCOA4 NCOA7 NEFM NEK9 NRBF2 NUP155 OFD1 OPA1 OPTN P4HB PCM1 PCNA PDIA3 PDIA4 PDIA6 PIBF1 PIK3C3 PIK3R4 PPIB PPP1R12A PPP2R1A PRDX4 PRKACA PRKACB PRKAR1A PRKAR1B PRKAR2A PRRC1 PTPN1 RAB10 RAB18 RAB1A RAB1B RAB29 RAB8A RAD23B RANBP2 RANGAP1 RB1CC1 RCN1 RDH11 RETREG2 RGPD3 RHOB RNF141 RNF5 RO60 RTL8A SACM1L SBNO1 SCYL1 SEC22B SEC62 SH3BGRL SH3GLB1 SLC1A3 SLC6A11 SPATA2 SQSTM1 SSX2IP SUMO1 SUPT16H SYAP1 TACC1 TAX1BP1 TBC1D15 TBC1D17 TBK1 TEX264 TMEM11 TMEM115 TMEM230 TMX3 TNIP1 TOMM22 TOMM70 TPD52L2 TPRG1L TRIM26 TSPAN13 TTC1 UBE2I UBQLN1 ULK1 UTS2 VAMP8 VAPA VAPB VDAC1 VDAC2 VDAC3
Column: JCB_202110151_TableS1.xlsx-ATG-dependent_EV_proteins_BafA-List_of_ATG7-dependent_EV_secretion_candidates_from_BafA1_treated_cells
Caption: in the EVP fractions from BafA1-treated WT versus ATG7-deficient cells (Fig. 1 C and **Table S1**)  contains TMT MS data and a list of proteins secreted via ATG-dependent mechanisms upon lysosome inhibition  Click here for additional data file

Paper: PMC9036093
